Paper: PMC7921834
Gene lists read by software from the paper's tables and supplementary files (Rummagene). Names were converted to human gene symbols, whatever the organism studied; row order is not kept.

Column: mmc1.docx-4-Gene
Caption: Multimedia component 1
Genes (13): ALPL BGLAP COL1A1 FN1 GSR GSTM1 MMP2 MMP9 NANOG PTK2 RUNX2 SOD1 SOX2
